Paper: PMC1599742
Source: Rummagene, which extracts columns of genes from supplementary tables. Genes are given as human symbols even where the study used another organism, and not in the table's order.

Column: 1471-2199-7-32.nxml--Gene_Symbol; 1471-2199-7-32.nxml--Gene; 1471-2199-7-32.nxml--Gene_Name
Caption: The results of the NormFinder analysis applied to our data are shown in Table **4**  Candidate reference genes for normalization of qRT-PCR listed according to their expression stability calculated by the NormFinder VBA appletGAPDHYWHAZRPL4RPS18SDHAAct-BTFRCPGK1HPRT1B2M
Genes (9): YWHAZ, GAPDH, SDHA, RPS18, TFRC, PGK1, B2M, RPL4, HPRT1
